Paper: PMC3687337
Source: Rummagene, which extracts columns of genes from supplementary tables. Genes are given as human symbols even where the study used another organism, and not in the table's order.

Column: elife00633s002.xlsx-Fig_5-Source_1-Figure_5-Source_data_1_Gene_sets_used_for_GSEA_analyses
Caption: (GSEA; Subramanian et al., 2005) using a gene signature derived from HSPCs (LSK signature; **Figure 5—source data 1**)  Gene sets used for GSEA analyses.DOI: http://dx.doi.org/10.7554/eLife.00633.013
Genes (381): PARP3, EGFL7, KLF10, TSPAN14, BACE1, PGLYRP2, CCL4, CXXC5, MED12L, LEPROTL1, CASP12, FKBP9, STAT4, VASN, PLEK, APCDD1, MEF2A, RSAD2, SAMSN1, ZFHX3, CSF3R, DIPK1B, SLC44A1, TNFAIP1, PTGS1, IL6ST, MFSD6, TRPS1, AMOT, PARP12, TNFRSF18, RNF13, GIMAP6, UGT1A5, CD72, MGST2, SASH1, RAB31, PRDM5, CTNNB1, COL4A1, CORO2B, ST8SIA4, IFIT1, TMEM71, PPARGC1A, LY6S, ARMCX5, TTPA, CASP4, MAP4K3, ELK3, KCTD12, GIMAP1, NR1D2, PTPRCAP, DST, TSPAN6, FXYD5, TMEM176A, MFGE8, DUSP16, SIRT3, MAGED1, GSTA4, HMGN3, CD27, TGFBI, TNFRSF13B, CDKN1C, IL18R1, TSPAN3, CPNE3, SKIL, CD244, CSRP2, SESN3, PBX1, PRKG1, NAPSA, UGT1A1, MARCKS, UGT1A10, CD53, MYO5A, ITSN1, LYST, OSBPL9, SORL1, SH3BP5, ICAM1, FSTL1, UGT1A9, VNN1, RBP1, DUSP6, ADCY9, SLC2A1, TPD52, ADSS1, TAL1, IFITM1, XRCC5, KLK8, TMEM158, S100A6, THBS1, F11R, NPL, TXNIP, TSC22D1, EGR1, IER5, CD96, IL12A, CNN3, BEX4, CRISPLD1, PRMT2, FGD2, GCNT2, TOB1, GSTM1, ANXA1, APP, ACSS2, PHLDA2, DNTT, VAV3, SOCS5, EMP1, CHDH, XPO7, ETV3, EPS8, RTP4, RECK, CORO2A, ADGRL4, EGLN3, GBP2, FKBP1A, PSTPIP1, MYCT1, SGCE, GPR137B, SOCS3, RPS24, PRKD2, KRT18, FBXO32, NFAT5, RAB6B, IL15, ARMCX2, PCP4L1, STXBP4, PLXND1, ARHGEF3, CTSS, HACD4, ENG, AKNA, FRMD4B, REC8, SDC1, MAP4K4, PARP8, ARHGAP6, MEF2C, FLT3, IFI44, CLNK, RETREG1, LPIN1, PKM, GBP3, HOXA9, PRKAG2, SPATA13, AS3MT, FGL2, EEIG1, ITM2A, IL17RE, LAPTM4B, ACVR1B, CCL3, ALCAM, PLXNC1, SOCS2, MCL1, EVI5, CSGALNACT1, GLIPR1, EBI3, PPIC, LAT, PLCG2, TFEC, GPR65, CD34, MMP2, SEPTIN7, VAMP5, ISG20, VLDLR, ALOX5AP, ARHGEF12, NBEAL2, ST3GAL2, ITIH5, MGST1, PPP1R15A, LCP1, CD68, SLC22A3, MICAL1, RORA, MEIS1, BBX, SCPEP1, GABARAPL1, HDGFL3, SLC25A45, PIGX, MYCN, CD93, PDLIM2, NR1I4, TBXAS1, SERPINF1, CAMK1D, FBP1, ABCA1, KIF23, SELL, MDFIC, HMGA2, IL16, CD52, AFP, ZBTB20, NPC1, LSP1, PDE4B, PLS3, ADGRG1, TSPAN13, SMAD1, WLS, TTC8, HNF4A, IGDCC4, PAK1, FRMD6, RBPMS, UGT1A8, ANKRD33B, OSBPL1A, ALDOC, EPSTI1, OTOS, HNMT, TMEM191C, FAM107B, ABLIM1, RHOQ, CORO1A, SLCO3A1, B4GALT6, HOXA5, TNFSF14, GABBR1, PLP2, IL18, P2RY14, RCBTB2, TES, RGS1, LTB, UBA7, EMB, CDCP1, DNMT3A, PIK3C2A, JDP2, FZD6, SOX4, PADI4, STAU2, ATP7A, HLF, GNS, RUNX2, PTPN18, SOAT1, LCK, LST1, PROCR, FLI1, PLCB2, PDZK1IP1, IL6R, GLIS2, ARID5B, SLC25A53, F2R, SLAIN1, CASP1, CLCF1, MYLIP, RRAS, GIMAP7, MYADM, APPL2, CALCRL, TGM2, RCSD1, TM6SF1, TNFAIP8, LBP, PRKCQ, ARAP2, SHISA5, SH3GLB1, SMARCA2, PTGER4, NFKBIZ, CRIM1, WDFY2, NRK, FSCN1, ATP10A, FYN, ALDH1A1, PIK3CG, GFI1, BEX1, ANXA4, CKAP4, CTSW, NDN, MYL10, CDHR4, LTBP3, LIMD2, CSAD, TTC39B, SPNS2, MLLT3, COL4A2, IL1R1, LDHB, SLC2A3, MSI2, NOTCH1, SYNE2, NRIP1, ARMCX1, B3GNT5, NAP1L3, HEMGN, SERPINI1, RAB4A, SLC39A6, SMPD2, ESAM, PNRC1, CADPS2, TMEM176B, PRTN3, ZFP36L1, ANTXR2, ABHD6, ITGB5, NCF4, SATB1, SORBS1, LATS2, DDX4

Column: elife00633s002.xlsx-Fig_5-Source_1-Unnamed_1
Caption: (GSEA; Subramanian et al., 2005) using a gene signature derived from HSPCs (LSK signature; **Figure 5—source data 1**)  Gene sets used for GSEA analyses.DOI: http://dx.doi.org/10.7554/eLife.00633.013
Genes (228): GKAP1, MED14, NUDT11, MSRB3, FZD3, PRKG1, CELF2, BGN, ZFP64, CTTNBP2, ENO2, RAI14, CASP12, PRDM16, RAI2, TRIM6, VNN1, TCEAL1, BPNT2, MAGED1, NFAT5, PITX2, DUSP3, F11R, MYO5C, USP53, GSTA4, PVR, CAVIN2, SHROOM3, IQSEC2, MTF2, ADGRA3, CX3CL1, MPP7, GLRX3, INHA, STOX2, SRC, MORC4, SLC16A12, SERPINB8, NDRG4, CMTM3, RHOBTB1, PKIA, FADS2, BTBD3, TRIM47, ACVR2A, DLC1, IGDCC4, SPRED1, FOXA3, PLCB4, NTF4, GATA2, ADGRL2, HOXA2, CTTNBP2NL, MN1, VAT1, FSTL1, ALDH1L1, TM4SF1, TTC8, TAC1, TIMP3, DEPTOR, CDS1, FGFR3, NR4A2, FKBP1B, SLC18A2, CACNB2, PGR, CAV2, DCAF12L1, PTOV1, GALNT3, OCIAD2, GPRASP2, COL1A2, TTC19, PHLDB1, RIPK4, CALML4, ROBO4, ALDOC, RIPPLY3, FGF11, YPEL2, RPP30, VDR, DPYS, LTBP3, NBEA, CLDN12, RYK, SLC16A9, MYCT1, SLC23A2, TCF12, TOX3, JAG2, CTF1, CADPS2, SFRP1, BMP2, SULT1A1, GUCY1B1, SLC22A3, USP27X, RILP, GSPT2, MEIS1, SLC6A15, ABCA5, NICN1, PPP1R11, PKP2, EFNA1, GRB10, FKBP9, FHL1, CD34, DCSTAMP, GNAI1, PEG3, GJA1, CABLES1, TEK, ADGRG2, GSTM1, SMARCA1, VLDLR, RFXANK, TTPA, PMEPA1, MDFI, PSMA8, ESR1, RAB38, NDN, GLIS2, SERPINF1, WWTR1, PDE8A, TLE1, ENAH, NRXN1, DOCK1, PDK4, HBEGF, NHERF2, SLC35D1, LARGE1, PWWP3B, TRIM16, CHAD, TLE2, UNC45B, HOXB5, ASB4, IFT81, CSTF2T, HSD17B11, TRPC6, RNF180, GUCY1A1, CAVIN1, FBXL17, SLC2A10, MECOM, HMGA2, EMP1, RBP1, HEY1, JAM2, PEX13, MMP2, KANK2, MPDZ, SHANK3, SYTL4, COL4A1, NAP1L3, FGD5, PER3, MPL, ID4, RHOBTB3, MMRN1, P2RY14, YES1, RANBP2, VASN, TCF3, TSLP, CELF4, ENG, FZD4, HOXA10, GHR, PCGF5, COL4A2, PON3, DMD, TEAD2, MAGI1, NETO2, ANXA4, TC2N, GNB4, SCMH1, HLF, B3GALNT1, PARD3B, CRISPLD1, MYO10, ZCCHC12, LRCH2, CPNE8, AK3, DSG2, FZD6, CILK1, NPR2

Column: elife00633s002.xlsx-Fig_5-Source_1-Unnamed_2
Caption: (GSEA; Subramanian et al., 2005) using a gene signature derived from HSPCs (LSK signature; **Figure 5—source data 1**)  Gene sets used for GSEA analyses.DOI: http://dx.doi.org/10.7554/eLife.00633.013
Genes (292): EDC3, BRAF, GDF3, SLC41A1, SMARCA2, PRKCE, SELENOM, DNAJC21, PDE4B, UCP2, RBP1, HOOK1, ARL4C, IGDCC4, INPPL1, ACTN2, ARHGEF28, BHLHE40, ADCYAP1R1, CYP7B1, PTGR1, ETV3, GRHPR, ZMYND8, PDS5B, SLC16A5, UBE2E2, SART3, RPS6KA4, CYP2E1, FRMD8, ASH1L, DDX27, LRFN5, GALM, SPTY2D1, ABCC12, MYOF, P2RX7, CYP2D6, KLF10, NFKBIA, GOT2, GALC, UBXN11, WNT6, COBLL1, TMEM121B, RPS6KA3, ARNT2, CHRNA6, SLIT2, CD164L2, ZNF385A, MEF2D, SYN2, DUSP5, WNK2, ECHDC2, RPL38, PITPNC1, LRRC8B, DYDC1, SGSM1, USP38, PEX11A, FBXO43, SH3BGRL2, DUSP4, SV2A, SARS2, ENG, SULT4A1, CSNK1D, IFIH1, GRSF1, AQP6, PRKACB, MAP3K2, CPSF2, EPHB6, ITGA8, CORO7, NFKBIE, PYGM, TM4SF1, CLPS, ERBB4, UHRF2, ROBO3, FOSB, STOX2, MAFF, ETV6, ATP6V0D1, JADE1, SMC5, SKI, CTNNAL1, SOCS5, RBM28, APBB2, SCAF8, TM2D1, NBEAL2, MBTD1, USP34, CERS4, MIF4GD, ADAM11, USP9X, NSD3, PDC, SIAH2, SH2D3C, NFATC2, CDK2AP2, LRRC49, CAVIN1, TRIM9, ENTPD5, BLMH, PNRC1, COL18A1, CPXM1, UBA1, FAS, IFI44, TBXA2R, RBBP6, VLDLR, ANAPC13, C2, SLC35F1, SEC14L3, PPFIBP2, RPS24, SEMA3D, LARP7, TLN1, CHN1, LAPTM4B, HPCAL4, RASD1, AGXT, NTRK3, IL36A, PGD, LRRN1, BAALC, ZDHHC16, SOS1, CDKAL1, CGGBP1, PDGFRA, TSPAN13, GSTM2, MAP4K2, GLB1L, LYPD1, ZBTB20, PALMD, SEPTIN3, REST, CCAR1, CFTR, ARHGAP32, PDZD2, POLR1F, CHMP4C, EMC2, SYCP3, RPL34, CA5B, TSPAN6, KCNJ6, TCTA, VAMP2, BPHL, HIVEP2, DPEP3, CAMTA1, AVPR1A, PRKAA1, GATAD2A, PLAC8L1, SLCO2A1, ROBO4, DTNB, TRIM3, MECOM, SEMA4C, LRCH3, CHRNB1, F2RL1, S100A5, PPP1R9A, CD2BP2, JUN, VPS37A, RIMS4, MSI2, TCF25, TRAFD1, ECEL1, PGLYRP2, NRXN3, EMCN, UBA5, SCAF11, ADIPOR2, KCNE4, GEM, PKD2, NHSL3, FUT9, GTF2IRD2, DYNLT5, BCL2L11, MYCBP2, TTC28, ITGA3, DCUN1D5, PPP2R5C, PRKG1, SELENBP1, RPL10A, CDK14, TEAD1, MARCHF9, NFAT5, PTPRK, SULT1A1, NCOA2, RBX1, CTNND1, SH3BP5L, LRTM1, EFNA3, LUZP1, IFT81, LPAR4, GATA3, COL4A1, MCM5, ETV4, SERPINF2, TCF4, MAP4K3, MUC15, G6PC1, SCFD2, LPIN3, ACY1, CCT3, DGCR2, MSTN, ADGRL4, MAP2K7, ESR1, HOXB2, SASH1, DPT, ZBTB37, ILDR1, VEGFA, NKX2-8, ETV1, CXCL14, SREK1, CLYBL, NR4A2, SERPINB9, SMAD7, DDIT4, ZC3H12C, MYO10, ULK2, M6PR, SMARCA5, STX6, PARD6G, TNFRSF4, PMEPA1, GPR50, CARF, SAMD10, INHBE, KLHL26, ENPEP, CUX1, FMR1

Column: elife00633s002.xlsx-Fig_5-Source_1-Unnamed_3
Caption: (GSEA; Subramanian et al., 2005) using a gene signature derived from HSPCs (LSK signature; **Figure 5—source data 1**)  Gene sets used for GSEA analyses.DOI: http://dx.doi.org/10.7554/eLife.00633.013
Genes (64): SCP2, MTMR6, LIN28A, ACVRL1, NRP1, RPS6KC1, TIMP2, MDH1, CRTAC1, HAL, ENPP2, ORM1, CES3, OLFML2B, ANKRD22, STXBP5, AGAP1, EDNRA, NCAM1, CCNI, CPNE3, PLEKHG1, RAB20, HACD2, LDHC, PRG3, SYNE1, PPM1A, TUBA8, TMX3, NAP1L2, PTGS1, LIMS1, APH1B, RAB3D, CTNNBIP1, CDADC1, ABCC5, TBC1D8, CYBB, LCT, INHBA, HAS2, LYVE1, CLDN1, DMPK, SCAMP1, APLNR, DENND2A, ABCA13, PROK2, RAB23, RNF141, SOX13, SRD5A3, PSME4, MSRB2, BMPR1A, ASB7, LMTK1, RNF19B, FBXO10, TIAM2, WDR1

Column: elife00633s002.xlsx-Fig_5-Source_1-Unnamed_5
Caption: (GSEA; Subramanian et al., 2005) using a gene signature derived from HSPCs (LSK signature; **Figure 5—source data 1**)  Gene sets used for GSEA analyses.DOI: http://dx.doi.org/10.7554/eLife.00633.013
Genes (55): PHC2, HOXD4, HOXA11, EZH2, EZH1, HHEX, BMI1, HOXB7, HOXD9, HOXB5, HOXC11, HOXB13, HOXD10, HOXA9, HOXC4, HOXD11, HOXA6, HOXA5, YY1, SUZ12, HOXD12, PRRX1, HOXA4, HOXA10, PBX1, SCMH1, HOXC8, PCGF2, HOXA7, RING1, HOXB3, SCML2, HOXC13, HOXB2, CBX8, LHX2, HOXA3, EED, HOXD3, HOOK1, MEIS1, HOXA1, HOXD1, HOXB1, HOXD13, CBX4, PHC1, HOXB6, HOXA2, SCML1, ASXL1, GBX2, DLX4, HOXB9, HOXC10

Column: elife00633s002.xlsx-Fig_5-Source_1-Unnamed_6
Caption: (GSEA; Subramanian et al., 2005) using a gene signature derived from HSPCs (LSK signature; **Figure 5—source data 1**)  Gene sets used for GSEA analyses.DOI: http://dx.doi.org/10.7554/eLife.00633.013
Genes (60): MYB, IDE, RRM1, RUVBL1, NUCLEOLIN, CTPS1, IFRD2, CEBPA, HMGCR, MRPL15, RHOJ, METAP2, GSTM1, IMMT, TST, BCAT1, MYLK, PSMG2, YBX3, UHRF1, HDAC2, RRS1, TRIP13, DNAJA3, MYBL2, GOT1, MTM1, MCM3AP, DTYMK, BCL7C, MUC13, SNRPA1, NEDD4, PRMT1, BID, TRMT2A, C1QBP, ENTPD4, SLC26A6, HOXA9, SCHIP1, FABP5, MSH2, KLF9, AFP, NUCB2, ICAM2, CLDN15, CD28, PPAN, LIN28A, CDC45, PDE7A, RUVBL2, BET1, WEE1, DUT, NOLC1, ASNS, MCM7
